Paper: PMC8607722 (part 10 of 20)
Source: Rummagene, which extracts columns of genes from supplementary tables. Genes are given as human symbols even where the study used another organism, and not in the table's order.

Column: 40246_2021_368_MOESM3_ESM.xlsx-DE-MTG-Unnamed_8
Caption: We have used single-cell RNAseq data from **3**  Additional file 3. Supplementary Tables - 4, 10, 13, 14, 17, 18, 19
Genes (943): AACS, AASS, ABCC8, ABI2, ABRACL, ABTB3, ACAP3, ACSL3, ACTN2, ACTR2, ADAM33, ADAMTS3, ADARB2, ADCY1, ADCY2, ADCYAP1R1, ADGRL2, ADGRV1, ADRA1A, ADRA1B, AFF1, AFF2, AGBL4, AK3, AKAP13, AKT3, ALDOC, AMOTL1, ANKRD10, ANKRD18A, ANKRD29, ANKRD33B, ANKRD36B, ANKRD50, ANKRD6, ANKS1B, ANO3, ANO4, AOPEP, AP1S2, APLP2, APMAP, APOD, APP, AQP4, ARAP2, ARFGEF3, ARHGAP20, ARHGAP26, ARHGAP29, ARHGAP32, ARHGAP36, ARHGAP5, ARHGEF7, ARL4A, ARL4C, ARL6IP1, ARNT2, ARPP19, ARPP21, ARSF, ART3, ASAP1, ASIC4, ATP11C, ATP1A1, ATP1A2, ATP1A3, ATP1B1, ATP1B2, ATP2B1, ATP6AP1, ATP6AP2, ATP6V0C, ATP6V0E2, ATRNL1, ATRX, AVPR1A, B2M, B3GALNT1, B4GAT1, BACH1, BAIAP2, BBX, BCAT1, BCL11A, BCL11B, BDP1, BHLHE41, BICD1, BMAL1, BRINP3, BRWD1, BTG1, C11orf87, C1orf115, C8orf34, CA11, CABP1, CACNA1B, CACNA2D1, CACNA2D3, CADPS2, CALB2, CALY, CAMK1D, CAMK2A, CAMKK1, CAMKK2, CANX, CAP2, CAPS2, CARMIL1, CASD1, CBLN2, CBLN4, CCDC152, CCDC25, CCDC85A, CCK, CCNH, CCPG1, CD47, CD59, CD63, CD81, CDC40, CDH18, CDH4, CDH9, CDK6, CDO1, CDS2, CEBPD, CELF2, CEMIP2, CENPC, CEP126, CFAP221, CFAP97, CHGB, CHKA, CHL1, CHN1, CHRM2, CHRNA4, CHRNA6, CHRNA7, CHST11, CIT, CKMT1B, CLCN3, CLDND1, CLSTN1, CLU, CMYA5, CNKSR2, CNR1, CNTN2, CNTN5, CNTNAP2, CNTNAP4, COCH, COL11A1, COL12A1, COL16A1, COL19A1, COL21A1, COL24A1, COL25A1, COL5A3, COL6A1, COL9A1, CORO2B, CPLX2, CPLX3, CPNE4, CPNE5, CPNE8, CPNE9, CRACD, CRACDL, CREB5, CREG2, CRH, CRIP2, CRTAC1, CRYM, CSMD1, CTNNA2, CTNNAL1, CTSD, CTTNBP2, CUX2, CXCL14, CYFIP2, DAAM1, DAB1, DCAF6, DCLK1, DCN, DDHD1, DDR1, DDR2, DDX5, DGKD, DGKG, DGKZ, DIPK2A, DIRAS2, DKK3, DLG1, DLGAP1, DLGAP2, DLX1, DMD, DNAH6, DNAH7, DNER, DNM1, DOCK10, DOCK4, DPP10, DPP6, DPYD, DRP2, DTNA, DYNC2H1, DYNC2I1, DZIP3, ECE2, EFEMP1, EFHD2, EGFL6, EGFR, EGR3, EHD3, ELAVL2, ELAVL4, ELL2, ELMO1, ELN, EML6, ENC1, ENTPD3, EPB41, EPB41L2, EPB41L4B, EPHA7, EPS8, ERBB4, ERC2, ETS2, ETV1, ETV5, EXOC6, FADS3, FAM107A, FAM110B, FAM135B, FAM13A, FAM227A, FASTKD1, FAT3, FAT4, FBXO32, FBXW7, FGF12, FGF14, FGFR1OP2, FHL1, FMN1, FMNL2, FNBP1L, FOCAD, FOXN3, FOXP1, FOXP2, FOXRED2, FRAS1, FSD1, FSTL5, FTH1, FXYD6, FYRD1, FZD3, GAB1, GABBR2, GABRA1, GABRB2, GABRG1, GAD1, GAD2, GAP43, GASK1B, GATM, GCA, GCC2, GCNT2, GDA, GFPT2, GLIPR1, GLRA2, GNAI1, GNAL, GNAQ, GNAS, GNG12, GOLIM4, GPM6B, GPR12, GPR137C, GRAMD2B, GRB14, GRIA3, GRIA4, GRIK1, GRIK2, GRIK3, GRIN2A, GRIN3A, GRIP1, GRIP2, GRM3, GRM5, GUCY1A2, GULP1, HACD3, HACE1, HAPLN1, HDAC5, HDAC9, HECTD2, HEG1, HERC1, HGFAC, HIPK1, HIPK2, HLA-A, HLA-B, HLA-DPA1, HMBOX1, HMGB1, HNRNPU, HOMER1, HOPX, HS3ST5, HSP90AA1, HSP90AB1, HSPA13, HSPA5, HSPA8, HSPB8, HSPH1, HTR2A, HTRA1, ICA1L, IFT57, IFT80, IGF1, IGFBP3, IGSF9B, IL1RAPL2, IL6ST, INPP4A, INPP4B, INTU, IPCEF1, IQGAP1, IRAG2, IRAK3, IRF2BP2, ITM2B, ITPR1, IVD, JAM2, JAM3, KAZN, KBTBD11, KCNA1, KCNA3, KCNAB2, KCND2, KCNG1, KCNH1, KCNH3, KCNH5, KCNIP1, KCNIP4, KCNJ3, KCNK1, KCNMA1, KCNMB4, KCNQ3, KCNT2, KCNV1, KCTD1, KCTD15, KCTD16, KDM5A, KHDRBS2, KHDRBS3, KIAA0930, KIDINS220, KIF1A, KIT, KITLG, KLHL13, KLHL2, KLHL5, KMO, L3MBTL4, LAMA5, LAMB1, LAMP5, LAPTM4B, LDB2, LGI2, LGI4, LHFPL6, LIN7A, LINGO1, LMF1, LMO3, LMO4, LMO7, LPIN2, LRP1B, LRRC28, LRRC39, LRRC4C, LRRIQ1, LRRK2, LRRN3, LRRTM3, LSAMP, LUZP2, LY6H, LYNX1, LZTFL1, LZTS3, MACF1, MAL2, MAN1A2, MAN2A1, MAP1B, MAP2K1, MAP3K5, MAP3K7, MAP4K5, MAP6, MAPK10, MARCKS, MARK1, MAST2, MAST3, MBNL2, MBP, MC4R, MED12L, MEF2A, MEGF11, MEIOB, MEIS2, MFAP3L, MGAT4C, MGAT5B, MICAL2, MIS18BP1, MKLN1, MLIP, MLLT11, MMP16, MMS19, MN1, MNAT1, MOBP, MPPED2, MRTFB, MSI2, MT-CO1, MT-CO2, MT-CO3, MT-ND1, MT-ND4, MT-ND5, MT-ND6, MTMR6, MTSS1, MTUS1, MYH10, MYH9, MYLIP, MYO5C, MYO6, MYSM1, MYT1L, N4BP2, NAGPA, NAP1L3, NAV3, NBN, NCAM2, NCKAP5, NCR3LG1, NDFIP1, NDFIP2, NDN, NDNF, NDST3, NDST4, NECAB1, NECAB2, NEFL, NEFM, NEGR1, NETO2, NEUROD6, NFIA, NFIB, NFIX, NGEF, NHS, NIN, NINL, NIPAL2, NIPAL3, NLGN4X, NLK, NMNAT2, NNAT, NOVA1, NPAS1, NPAS3, NPHP1, NPTX1, NPTX2, NPTXR, NR2E1, NR2F1, NR2F2, NR3C1, NR4A2, NRGN, NRIP3, NRXN1, NRXN3, NSG1, NSG2, NTN4, NTNG1, NUAK1, NUMB, NWD2, NYAP2, ODF2L, OLFM1, OLFM3, OPCML, OPHN1, OPRK1, OPRM1, OPTN, OR14I1, OSBPL3, OSBPL6, OTOGL, P2RX7, PAK1, PAK5, PALLD, PAPSS1, PARM1, PAX6, PCDH10, PCDH18, PCDH20, PCDH7, PCDH8, PCDH9, PCNT, PCP4, PCP4L1, PCSK1, PCSK1N, PCSK2, PDE1A, PDE3A, PDE7B, PDE8B, PDIA3, PDK3, PDP1, PEG10, PFKFB3, PFN2, PGRMC1, PHACTR2, PHLDB2, PHTF2, PHYHIP, PI4KA, PIK3C3, PIK3R1, PIK3R3, PIP4K2C, PITPNC1, PKD2, PLAGL1, PLCB4, PLD3, PLD5, PLEKHH2, PLPPR1, PLPPR4, PLPPR5, PLS3, PLXDC2, PLXNA1, PLXNA4, PNOC, PODXL2, POPDC3, POU6F2, PPFIA2, PPIB, PPIP5K2, PPP1R12A, PPP1R21, PPP3CA, PRDM2, PREX2, PRKAG2, PRKCA, PRKCB, PRNP, PROX1, PRR16, PSAP, PSD3, PSRC1, PTCHD1, PTER, PTGFR, PTK2, PTK2B, PTN, PTPN13, PTPN2, PTPN3, PTPRB, PTPRD, PTPRK, PTPRM, PTPRN2, PTPRO, PTPRR, PTPRS, PTPRT, QKI, R3HDM1, RAB15, RAB3C, RABAC1, RALYL, RAP1GAP, RAP2A, RAPGEF2, RAPGEF5, RASA1, RASA2, RASAL1, RASAL2, RASGRF2, RASGRP1, RASSF8, RBFOX1, RBM26, RBMS3, RCN2, RDX, REEP1, REEP5, RELN, REPS1, RERG, REV3L, RFTN1, RGMB, RGS12, RGS16, RGS4, RHBDD2, RHOBTB3, RIMS2, RIMS3, RIPOR2, RNASE1, RNF144A, RNF213, ROBO1, ROBO2, RORB, RPH3A, RPL13A, RPL21, RPL23A, RPS15A, RPS27, RPS29, RSRP1, RTN1, RTN3, RUNX1T1, RXFP1, RXRG, RYR2, SALL1, SANBR, SARAF, SASH1, SAT1, SATB1, SATB2, SCAMP1, SCG2, SCG5, SCHIP1, SCN2B, SCN3B, SCN7A, SDK2, SEC14L5, SEC16A, SEC24D, SEC61G, SEC62, SELENOK, SEMA3C, SEMA3E, SEMA6A, SEMA6D, SERINC1, SERPINE2, SETBP1, SEZ6, SEZ6L, SEZ6L2, SFXN5, SGK1, SGSM1, SH3BGRL2, SH3GL2, SHISA6, SHISA9, SHTN1, SIDT1, SIPA1L1, SIPA1L2, SIRPA, SKIL, SLC10A4, SLC12A2, SLC17A6, SLC17A7, SLC22A17, SLC24A2, SLC24A3, SLC26A4, SLC29A4, SLC30A3, SLC35F4, SLC36A1, SLC38A11, SLC38A6, SLC39A6, SLC44A1, SLC60A1, SLC6A1, SLC7A14, SLC7A2, SLC8A1, SLCO3A1, SLCO5A1, SLF1, SLIT1, SLIT2, SLITRK2, SLITRK4, SMAD3, SMAP2, SMC6, SMIM43, SNAP25, SNCA, SNTB2, SOHLH1, SORBS1, SORBS2, SORCS3, SOX2, SOX4, SOX5, SOX6, SP8, SPARCL1, SPATS2L, SPCS1, SPECC1, SPINT2, SPOCK2, SPOCK3, SPRED1, SRGAP3, SRPK1, SRSF11, SSBP2, SSTR2, SSX2IP, ST3GAL6, ST6GAL2, ST8SIA1, ST8SIA2, ST8SIA6, STAMBPL1, STAT6, STMN2, STRBP, STX1A, STXBP5, STXBP5L, SUGP2, SUSD4, SV2B, SYBU, SYCP2, SYN2, SYNGR3, SYNJ2, SYNPR, SYT10, SYT11, SYT17, SYT6, SYT7, SYTL2, SYTL5, TAC1, TACC1, TAFA2, TANC2, TASP1, TBR1, TCF12, TCF4, TEAD1, TENT2, TENT5A, TESC, TESPA1, TF, THSD7A, THSD7B, TIMP2, TJP1, TLE4, TM6SF1, TMEFF2, TMEM145, TMEM178A, TMEM182, TMEM196, TMEM200C, TMEM47, TMEM50B, TMSB10, TMTC2, TMX3, TNNT2, TNPO1, TOX, TOX3, TPD52, TRANK1, TRDMT1, TRHDE, TRIM36, TRIM9, TSPAN7, TSPYL2, TTC28, TTLL7, TUBA1B, TXNDC16, TYRO3, UBASH3B, UBE2E2, UGP2, UNC13B, UNC13C, UNC5D, UNC80, UPP1, USP11, USP13, USP25, UTRN, VCF1, VCL, VIPR1, VPS13A, VSNL1, VSTM2A, VSTM2B, VWA3A, VXN, WASF1, WIF1, WLS, WNT5A, WSCD2, WWP1, XYLT1, YPEL5, YWHAB, YWHAH, YWHAZ, ZBBX, ZBTB16, ZBTB18, ZCCHC12, ZDHHC11, ZDHHC23, ZNF292, ZNF365, ZNF385D, ZNF449, ZNF536, ZNF608, ZNF706, ZNF827, ZSCAN31, ZXDC

Column: 40246_2021_368_MOESM3_ESM.xlsx-DE-MTG-Unnamed_9
Caption: We have used single-cell RNAseq data from **3**  Additional file 3. Supplementary Tables - 4, 10, 13, 14, 17, 18, 19
Genes (1168): AARD, ABAT, ABCC1, ABI1, ABI2, ABRACL, ACACA, ACADVL, ACAP3, ACSL3, ACTN1, ADAM23, ADAMTSL3, ADARB2, ADCYAP1R1, ADD3, ADGRA1, ADGRB2, ADGRB3, ADGRV1, ADRA1A, AFF1, AGBL4, AHCYL1, AHI1, AK5, AKAP13, AKT3, ALCAM, ALDH3A2, ALDOA, ALDOC, ALK, ANAPC16, ANK2, ANK3, ANKH, ANKRD18A, ANKRD18B, ANKRD26, ANKRD27, ANKRD30B, ANKRD33B, ANKRD44, ANKRD55, ANKRD6, ANKS1A, ANKS1B, ANO3, ANO4, ANOS1, ANXA11, ANXA5, AP1S2, APC, APLP2, APOD, AQP4, ARAP2, ARG2, ARHGAP12, ARHGAP18, ARHGAP20, ARHGAP21, ARHGAP26, ARHGAP29, ARHGAP32, ARHGAP5, ARHGEF3, ARID5B, ARL4C, ARL6IP1, ARL6IP5, ARMH4, ARNT2, ARPP19, ARPP21, ARX, ASAP1, ASCL1, ASPH, ASTN1, ASXL3, ATP11C, ATP13A3, ATP1A1, ATP1A2, ATP1A3, ATP1B1, ATP1B2, ATP2B1, ATP2B2, ATP2B4, ATP2C1, ATP5MC2, ATP5PB, ATP6AP1, ATP6AP2, ATP6V0C, ATP8A2, ATRNL1, ATXN10, B2M, B3GALT2, B4GALT6, B4GAT1, BAALC, BACH1, BAIAP2, BAIAP3, BASP1, BCL11B, BDP1, BEX3, BLTP1, BMP3, BMP7, BRINP2, BRINP3, BRWD1, BTBD3, BTBD8, C11orf87, C1QL2, C1orf115, C2orf80, CA10, CA2, CABP1, CACNA1C, CACNA2D1, CACNA2D3, CACNB2, CADPS2, CALD1, CALR, CALY, CAMK1D, CAMK2A, CAMK2D, CAMK2N1, CAMK4, CAMKK1, CAMKK2, CAMKV, CANX, CARMIL1, CASD1, CBLN2, CBLN4, CC2D2A, CCDC25, CCDC30, CCDC85A, CCDC88A, CCK, CCSER1, CCT2, CDC40, CDC5L, CDCA7, CDH10, CDH11, CDH12, CDH13, CDH18, CDH7, CDH9, CDHR3, CDK14, CDK6, CDO1, CDS2, CELF2, CEMIP2, CEP152, CEP164, CFAP221, CFAP44, CFAP69, CFAP97, CHCHD6, CHD3, CHN1, CHRD, CHRDL1, CHRM3, CHST11, CHST15, CIRBP, CIT, CKMT1B, CLDND1, CLIP4, CLK4, CLSTN1, CLU, CMC2, CMYA5, CNIH1, CNKSR2, CNTN2, CNTN3, CNTN4, CNTN5, CNTNAP4, CNTNAP5, COBLL1, COL11A1, COL12A1, COL16A1, COL18A1, COL19A1, COL24A1, COL4A2, COL4A3, COL4A4, COL5A2, COL6A1, COLQ, CORT, COX7C, COXFA4, CPE, CPLX3, CPNE4, CPNE6, CPNE8, CPNE9, CRACD, CRACDL, CREB5, CREG2, CRH, CRIM1, CRIP2, CRTAC1, CRYAB, CRYM, CSAD, CSGALNACT1, CSMD1, CSMD3, CSTF3, CTNNAL1, CTR9, CTSB, CTSD, CTXND1, CUX2, CXCL14, CYFIP1, CYFIP2, CYP3A5, DAAM1, DACH2, DAPK1, DCLK1, DDIT3, DDR2, DENND11, DENND1B, DGKD, DGKG, DGKI, DIPK2A, DKK3, DLC1, DLG1, DLG2, DLGAP2, DLX1, DLX5, DMD, DNAAF11, DNAH14, DNAH7, DNAJC1, DNAJC10, DNAJC21, DNER, DOC2A, DOCK10, DOCK4, DOCK9, DOK5, DOK6, DPP10, DPP6, DPYD, DRC11, DRP2, DSCAML1, DTNA, DUSP4, DYNC1I1, DYNC2I1, DZIP3, ECE2, EDIL3, EEPD1, EFHC1, EFNB2, EFR3B, EGFR, EGR3, EIF4G2, ELAPOR2, ELL2, ELMO1, EML6, ENC1, ENTPD3, EPB41, EPB41L2, EPB41L4B, EPHA3, EPHA4, EPHB6, ERBB4, ERC1, ERC2, ERICH1, ERP29, ESYT2, ETS2, ETV1, ETV5, EXOC6, EXOSC10, EXT1, EYA4, FAIM2, FAM110B, FAM13A, FAM161A, FAM171A1, FAM174A, FAM227A, FANCL, FAT1, FAT3, FBXL7, FBXW7, FCHO2, FGF13, FGF14, FGF9, FGFR1OP2, FHOD3, FILIP1L, FLRT3, FMN2, FNBP1L, FOCAD, FOXN3, FOXP1, FOXP2, FOXRED2, FRAS1, FREM1, FRMD4A, FRMPD1, FRY, FSTL5, FTH1, FXYD6, FYRD1, G3BP2, GAB1, GABARAPL2, GABBR2, GABRA1, GABRA2, GABRA4, GABRB2, GABRD, GABRG1, GAD1, GAD2, GALNT18, GAP43, GAPDH, GATM, GCNT2, GDA, GDF11, GDPD5, GFPT2, GGCT, GLB1L3, GLCE, GLIPR1, GLS, GLS2, GNAI1, GNAL, GNG12, GNG4, GOLGA7B, GOLIM4, GOLT1B, GPC6, GPM6B, GPR12, GPR155, GPR158, GPR22, GPR63, GRAMD1C, GRAMD2B, GRB14, GRIA3, GRIA4, GRIK1, GRIK2, GRIK3, GRIN2A, GRIN2B, GRIN3A, GRIP1, GRIP2, GRK3, GRM1, GRM3, GRM5, GRM7, GRPR, GSDME, GTF2A2, GUCY1A2, GUCY1B1, GULP1, H3-3B, HACD3, HACE1, HAPLN1, HDAC9, HDDC2, HECW1, HEG1, HERC1, HIGD1A, HIPK1, HLA-A, HLA-F, HMGB1, HNRNPC, HNRNPU, HOMER1, HOMER2, HOPX, HPCAL1, HRH2, HS6ST3, HSBP1, HSD17B4, HSP90AA1, HSP90AB1, HSP90B1, HSPA5, HSPA8, HSPBAP1, HSPH1, HTR1F, HTR2A, ICA1L, ID2, IFI6, IFT122, IFT57, IGF1, IGFBP3, IGL, IGSF11, IGSF21, IGSF9B, IL12A, IL1RAP, IL1RAPL1, IL6ST, ILDR2, INTS10, IPCEF1, IRAG2, IRF2BP2, ITGA6, ITGB5, ITGB8, ITM2B, ITM2C, ITPR1, ITPR2, JAM2, JAM3, JARID2, KALRN, KAT2B, KAZN, KBTBD11, KCNA1, KCNAB1, KCNAB3, KCNC2, KCNH1, KCNH3, KCNH7, KCNIP1, KCNIP2, KCNIP4, KCNK1, KCNK3, KCNMA1, KCNMB2, KCNMB4, KCNN2, KCNQ4, KCNQ5, KCNV1, KCTD15, KCTD16, KCTD4, KCTD6, KHDRBS2, KHDRBS3, KIAA0930, KIAA1217, KIAA1549L, KIDINS220, KIF21B, KIFAP3, KIRREL1, KIT, KITLG, KIZ, KLF6, KLHL2, KLHL5, KSR2, LACC1, LAMB1, LAMP5, LAPTM4B, LARP1B, LCORL, LCP2, LDB2, LDHB, LDLRAD4, LGALS3BP, LGI4, LHFPL6, LIFR, LIMCH1, LINGO2, LMF1, LMO3, LMO4, LMO7, LPCAT4, LPIN2, LRATD1, LRFN5, LRP1B, LRRC28, LRRC39, LRRC3B, LRRC8B, LRRFIP2, LRRIQ1, LRRK2, LRRTM1, LRRTM3, LRRTM4, LSAMP, LUZP2, LYPD6, LYST, LZTFL1, LZTS3, MACIR, MACROD2, MAF, MAGED1, MAGI1, MAGI2, MAL2, MAN1A1, MAN1A2, MAN2A1, MAP1B, MAP1LC3B, MAP3K5, MAP4K5, MAP6, MARCKS, MAST3, MAST4, MBD4, MBNL2, MCF2, MCTP1, MCUB, MDGA1, MDGA2, MDH1, MEF2A, MEIS2, MEIS3, MEST, MET, MGAT4A, MGAT4C, MGLL, MICAL2, MID1, MIMS2, MIS18BP1, MLIP, MLLT11, MLXIPL, MMD, MMP16, MMP17, MMS19, MNAT1, MPPED1, MPPED2, MRPS6, MRTFB, MSI2, MTMR6, MTMR7, MTSS1, MTURN, MTUS1, MTUS2, MXD4, MXRA7, MYH11, MYLIP, MYO16, MYO1B, MYO5C, MYRFL, MYSM1, N4BP2L1, NAAA, NAALAD2, NAB1, NAP1L3, NBEA, NCALD, NCAM1, NCAM2, NCOA2, NDFIP2, NDST3, NDUFA1, NDUFB1, NECAB1, NECAB2, NEDD4L, NEFL, NEFM, NEGR1, NELL1, NELL2, NETO1, NETO2, NEUROD6, NFIB, NGEF, NIN, NINL, NIPAL2, NISCH, NKAIN2, NLK, NLN, NNAT, NOVA1, NOXA1, NPAS3, NPHP1, NPTX1, NPTX2, NPTXR, NPY1R, NR3C1, NREP, NRG1, NRGN, NRIP3, NRSN1, NTM, NTNG1, NTRK2, NUAK1, NWD2, NXPH1, NXPH2, NYAP2, ODF2L, OGT, OLFM1, OLFM3, OMG, ONECUT2, OPCML, OPN5, OPRM1, OPTN, OR14I1, OSBPL6, OSBPL8, OTOGL, OXCT1, OXR1, P2RX7, PAIP2, PAK1, PAPSS1, PAPSS2, PARM1, PARP8, PBX1, PCBD1, PCBP4, PCDH10, PCDH11X, PCDH17, PCDH7, PCDH8, PCDH9, PCP4, PCP4L1, PCSK1, PDCD4, PDE1A, PDE1C, PDE2A, PDE4B, PDE7B, PDE8B, PDGFRA, PDIA3, PDS5A, PDS5B, PDSS1, PEAK1, PEBP1, PER3, PEX5L, PFKFB3, PFKP, PFN2, PGAP1, PGRMC1, PHACTR1, PHF14, PHF20L1, PHKB, PHLDB2, PHYHIP, PHYHIPL, PID1, PIGZ, PIK3R1, PIK3R3, PIP4K2C, PIP5K1B, PKM, PKP2, PKP4, PLAGL1, PLCB1, PLCH1, PLCXD3, PLEC, PLEKHA6, PLEKHO1, PLK2, PLOD2, PLPPR5, PLS3, PLXDC1, PLXDC2, PLXNA4, PMEPA1, PNMA8A, POLE4, POP1, POPDC3, PPARGC1A, PPFIA2, PPFIA4, PPFIBP1, PPIB, PPM1H, PPP1R12A, PPP1R12B, PPP1R2, PPP1R21, PPP3CA, PPP3R2, PRELID2, PRKAG2, PRKCA, PRKCD, PRKCE, PRKCG, PRKG2, PRNP, PROX1, PRSS12, PSD3, PSME2, PTCHD1, PTCHD4, PTER, PTGDS, PTK2, PTK2B, PTPN14, PTPN4, PTPRB, PTPRE, PTPRF, PTPRK, PTPRM, PTPRT, PTPRZ1, PTTG1, PXDN, PXK, QKI, R3HDM1, R3HDM2, RAB15, RAB27B, RAB3B, RAB3C, RAB3IP, RAB40B, RAD21, RALYL, RAP1GAP, RAP1GAP2, RAP2A, RAPGEF4, RAPGEF5, RAPGEF6, RAPH1, RARS2, RASA2, RASAL1, RASGRF1, RASL10A, RASSF8, RBFOX1, RBM26, RBMS3, RBP4, RCAN2, RCN2, RELCH, RELN, RERG, REV3L, RFC1, RFTN1, RGMB, RGS4, RGS6, RGS7, RGS7BP, RHBDD2, RHPN1, RIMBP2, RIMS2, RNF144A, RNF19A, RNF213, ROBO1, ROCK2, RORA, RORB, RPH3A, RPS6KA2, RPS6KA5, RPS6KL1, RSRP1, RTN1, RUNDC3A, RUNDC3B, RUNX1T1, RUNX2, RXFP1, RYR2, RYR3, SAMD12, SANBR, SARAF, SASH1, SAT1, SATB1, SATB2, SCAMP1, SCG2, SCG3, SCG5, SCN1A, SCN2A, SCN2B, SCN3A, SCN3B, SCN9A, SCRG1, SEC14L1, SEC14L5, SEC16A, SEC24D, SEC61G, SEC62, SEL1L3, SELENOK, SELENOM, SELENOT, SEMA3E, SEMA6A, SERINC1, SERINC5, SERTM1, SEZ6L, SEZ6L2, SFRP1, SGCZ, SGK1, SH3BGRL, SH3GL2, SH3GL3, SHTN1, SIDT1, SIRPA, SKA2, SKIL, SLC10A4, SLC12A2, SLC17A6, SLC17A7, SLC1A1, SLC20A2, SLC22A17, SLC24A2, SLC24A4, SLC25A27, SLC26A4, SLC2A13, SLC30A3, SLC35F1, SLC36A1, SLC38A1, SLC38A11, SLC39A10, SLC44A1, SLC44A5, SLC4A3, SLC4A4, SLC60A1, SLC6A1, SLC6A7, SLC7A2, SLC7A8, SLC8A1, SLC9A9, SLCO3A1, SLF1, SLIT1, SLITRK2, SMAD3, SMARCA1, SMARCA2, SMC6, SMG1, SMIM43, SNCA, SNCAIP, SNTB2, SNTG1, SORBS1, SORBS2, SORCS1, SORCS3, SORL1, SOX1, SOX13, SOX2, SOX6, SPAG5, SPARCL1, SPATA6L, SPEF2, SPHKAP, SPIDR, SPINT2, SPOCK1, SPOCK2, SPOPL, SPRY2, SPTBN1, SRM, SRP14, SRP9, SRPK1, SSBP2, SSH1, SSTR2, SSX2IP, ST3GAL5, ST3GAL6, ST6GALNAC5, ST8SIA1, STARD13, STARD4, STARD9, STAT4, STAT6, STX1A, STX2, STXBP5, STXBP5L, STXBP6, SUGP2, SV2A, SV2B, SV2C, SVOP, SYCP2, SYN2, SYNJ2, SYNPO2, SYNPR, SYT1, SYT17, SYT7, SYTL2, TACC1, TACC2, TACR1, TAFA1, TAFA2, TBR1, TCF4, TCIM, TECR, TENM3, TERF2IP, TESC, TESPA1, TF, TGFB3, THEM4, TIPE3, TJP1, TLE2, TLE4, TLK1, TLN2, TM6SF1, TM7SF2, TMBIM4, TMCO1, TMEM132B, TMEM132D, TMEM151B, TMEM178A, TMEM47, TMEM50B, TMEM59L, TMEM74B, TMEM9, TMSB10, TMTC2, TNIK, TNNT2, TNPO1, TOMM5, TOX2, TOX3, TPD52, TPD52L1, TRB, TRHDE, TRIM9, TRPC3, TSC22D1, TSHZ2, TSHZ3, TSPAN3, TSPOAP1, TSPYL2, TTC39B, TTLL7, TTN, TTYH1, TUBA1B, TXLNB, TYRO3, UBASH3B, UGGT2, UGP2, UNC13B, UNC13C, UNC5A, UNC5C, UNC80, UQCR10, URI1, USP11, USP25, USP28, USP3, USP40, UTRN, VAT1L, VCAN, VGF, VIPR1, VLDLR, VPS13A, VPS13C, VRK1, VSTM2A, VWC2, VWC2L, VXN, WASF1, WASF3, WDR17, WDR36, WLS, WNT10B, WSB1, WWP1, XPNPEP1, XRCC5, XYLT1, YWHAH, YWHAZ, ZBBX, ZBTB16, ZBTB18, ZBTB20, ZBTB41, ZC2HC1A, ZDHHC23, ZEB2, ZFAND4, ZMAT4, ZNF365, ZNF385B, ZNF385D, ZNF449, ZNF536, ZNF608, ZNF706, ZNF770
